Source: Rummagene, which extracts columns of genes from supplementary tables. Genes are given as human symbols even where the study used another organism, and not in the table's order.

Genes (5): CD34 CSPG4 MCAM MLANA PTPRC
Column: 41598_2025_Article_99153.nxml-Table_1-Antibody

Genes (6): BAP1 GNAQ PPARG PTK2 TTC5 TUSC3
Column: 41598_2025_99153_MOESM1_ESM.pdf-0-Unnamed_0

Paper: PMC12048555
